Paper: PMC2428105
Source: Rummagene, which extracts columns of genes from supplementary tables. Genes are given as human symbols even where the study used another organism, and not in the table's order.

Column: main.nxml--Probe; main.nxml--Unnamed_0
Caption: Figs. 1 and 2. The concentrations of mRNA in OD units are summarised in **Table 2**  Expression of the IGF system by in situ hybridisation in the involuting bovine uterus according to uterine horn and tissue region*IGF-IIGF-IIIGF-1RIGFBP-1IGFBP-2IGFBP-3IGFBP-4IGFBP-5IGFBP-6
Genes (7): IGF1 IGF2 IGFBP1 IGFBP3 IGFBP4 IGFBP5 IGFBP6
